Paper: PMC4801358
Source: Rummagene, which extracts columns of genes from supplementary tables. Genes are given as human symbols even where the study used another organism, and not in the table's order.

Column: pone.0151109.s006.xlsx-DMS_Salliva_P_0_05_delB_0_1-Unnamed_2
Caption: **S2 Table**  DMS in saliva between RA cases and controls.(XLSX)  Click here for additional data file
Genes (130): ACADL, ADAP1, ADCY8, ADGRA2, ADGRB1, AGPAT4, AP2A2, ARHGEF10, ARHGEF10L, B3GNT3, BRF2, C20orf96, CAMTA1, CARMIL2, CATSPER4, CCDC33, CDH13, CFAP61, CHD7, CLMP, COBL, COL23A1, COQ3, CPEB4, CR1L, CSF2RB, DDX43, DNAH5, DNAH7, DNAJB13, DNHD1, EMB, ERICH1, ESPNL, ESYT2, FGF17, FRMD6, GALNT18, GAREM2, GCSAML, GET4, GNA12, GPR88, GRM8, GSTM5, GSTT1, GSTT4, HDAC4, HECW1, HLA-A, HLA-DQB2, HOXA5, HOXD10, HTRA3, ICMT, IFT38, IGLON5, ILDR1, LIAT1, LMTK1, LMTK3, LOC391322, LRIT2, LRMDA, MICAL2, MKRN2, MRPL41, MTNR1B, MTPAP, MYH15, MYO1D, MYO7B, MYOG, NEDD9, NINJ2, NPHP4, NTN1, OR4A15, PCDHB2, PDLIM1, PERM1, PFKP, PGGHG, PHETA1, PIEZO1, PIEZO2, PLD5, PM20D1, POLE, POR, PPP2R5A, PRAMEF20, PRSS3, PRSS50, PSMC3, RESP18, RGS6, RHOJ, RPH3AL, SCARA5, SERPINB6, SGK2, SH2D1B, SH3BP4, SH3PXD2A, SHISA3, SLC43A2, SLC9A1, SLFN12, SORCS3, SP6, STARD13, STK32C, STK39, TBC1D1, TEKT4, TG, THOP1, TP73, TTLL8, TYW2, UBE3C, UNC93B1, VPS37D, YLPM1, ZC3H12C, ZDHHC11, ZNF469, ZNF670, ZNF695

Column: pone.0151109.s007.xlsx-Overlap_blood_saliva-Unnamed_1
Caption: (Fig 2; **S3 Table**)  DMS between RA cases and controls that are in common between PBMC and saliva(XLSX)  Click here for additional data file
Genes (85): ACBD5, ADCY8, ADGRA2, ADGRB1, AGPAT4, ALDH1A2, AP2A2, ARFGEF3, ARHGEF10, ASAP2, BRF2, C20orf96, CARS1, CATSPER4, CCDC33, CDH13, CES1, COL23A1, CR1L, CYP2A7, DDX43, DNAH7, DNHD1, DPH1, FGFR2, FRMD6, GALNT18, GCSAML, GET4, GPR88, GSTM1, GSTM5, GSTT1, GSTT4, HECW1, HLA-A, HLA-DQB2, HOXA5, HOXB6, IFT38, IGLON5, JRK, LDB2, LDLRAD4, LIAT1, LOC391322, MICAL2, MMD2, MTPAP, MYH15, MYO3B, NECAB3, NTN1, OR4A15, PAX8, PDE9A, PERM1, PIEZO1, PIEZO2, PM20D1, POTEF, PRDM16, PRKAR1B, PRSS3, PSMC3, RBFOX1, RESP18, RGL1, RGS6, RHOJ, RNF213, RPH3AL, SERPINB6, SH3BP4, SHISA3, SIRAL2, SLC25A44, SLC9A1, SLFN12, STK32C, THOP1, TUBB8, ZNF234, ZNF469, ZNF670
